Paper: PMC11444165
Gene lists read by software from the paper's tables and supplementary files (Rummagene). Names were converted to human gene symbols, whatever the organism studied; row order is not kept.

Column: jci-134-175297-s111.pdf-6-C6_1; jci-134-175297-s111.pdf-6-C1; jci-134-175297-s111.pdf-6-C1_1; jci-134-175297-s112.xlsx-Table_S6-Supplementary_Table_6_Enriched_SNPs_in_each_cluster_related_to_Figure_3
Genes (5): C3 C6 C4A C2 C5

Column: jci-134-175297-s112.xlsx-Table_S10-Unnamed_2
Genes (159): HES1 SMAD2 TFAP4 RFX2 DLX3 NFIL3 FOSL2 HOXD11 E2F1 MYBL1 POU1F1 CUX1 MLXIP HIF1A EN2 IRF6 TFEB ONECUT1 FOS TCF21 PBX2 GATA6 GBX2 NR1D2 TWIST1 HOXC9 HES7 JDP2 PTF1A NFE2L2 EMX2 HOXB7 TBX4 CELF3 NR2F6 KLF14 ATF3 PLAGL2 ARNT2 CENPB SOX14 JUND FLI1 THAP1 HINFP JUN PAX5 OTX1 PAX7 RARA GBX1 GATA2 E2F2 ELK1 FERD3L MITF FOSL1 ARID5A HOXA7 NR1D1 BARHL1 MLXIPL MSX1 NFIX PAX2 GATA3 BATF3 BCL6 TWIST2 SMAD3 CREB5 MEOX1 SPDEF HEY1 ISL2 RXRG BATF GATA4 HLF SOX8 RARG CUX2 SMAD5 POU4F2 MAFB SOX13 ESRRB BHLHE22 BACH2 JUNB NPAS2 NR1H4 FOXN3 ELK4 GATA1 E2F3 SOX17 HOXD8 GMEB2 POU3F2 TF HOXA11 TEF E2F4 POU6F2 CTCF ALX4 NRF1 KLF15 POU2F1 PBX1 NR4A1 ATOH7 AR SCRT1 PAX6 SOX12 EVX1 HOXA4 NFE2 EGR1 NEUROG1 PITX2 HEY2 SREBF2 ALX3 ARNT CDX1 NEUROG2 IRF7 CEBPG CEBPA ETV3 ELK3 SPZ1 FEV MSX2 PPARD DLX4 ZBTB14 TFDP1 ZBTB33 ESR2 LHX3 TBX5 MAFG BACH1 TCFL5 IRF4 FOSB CEBPE HES5 HAND2 HMBOX1 SOX9 RAX HES2 GCM2 NR2F1

Column: jci-134-175297-s112.xlsx-Table_S13-Unnamed_5; jci-134-175297-s112.xlsx-Table_S13-Unnamed_22; jci-134-175297-s112.xlsx-Table_S14-Unnamed_1
Genes (8): C5 C7 C2 C3 C4A C12orf57 C6 C9
